Paper: PMC12651222
Gene lists read by software from the paper's tables and supplementary files (Rummagene). Names were converted to human gene symbols, whatever the organism studied; row order is not kept.

Column: diagnostics-15-02894.nxml-Table_3-Gene
Genes (10): ANKRD53 CFLAR CPLX1 FBXO42 KIAA1614 LRRC41 MRC2 PDGFA UBA2 WDR77
